Source: Rummagene, which extracts columns of genes from supplementary tables. Genes are given as human symbols even where the study used another organism, and not in the table's order.

Genes (5): GPATCH8 THG1L ESPNL YWHAG GALE
Column: NIHMS1607577-supplement-2.xlsx-Supplementary_Table_5b_HIV__Del-Unnamed_271
Caption: Kampala. Of these, 118 comprised our discovery cohort and 89 comprised our extension cohort (**Supplementary Tables 1**)

Genes (5): GBP1 ZSCAN21 RBM44 FXYD6-FXYD2 RBM22
Column: NIHMS1607577-supplement-2.xlsx-Supplementary_Table_5b_HIV__Del-Unnamed_275
Caption: Kampala. Of these, 118 comprised our discovery cohort and 89 comprised our extension cohort (**Supplementary Tables 1**)

Genes (5): KRT23 PCDHGC4 ZYX GFI1 PLEKHM3
Column: NIHMS1607577-supplement-2.xlsx-Supplementary_Table_5b_HIV__Del-Unnamed_278
Caption: Kampala. Of these, 118 comprised our discovery cohort and 89 comprised our extension cohort (**Supplementary Tables 1**)

Genes (5): PCDHGB7 C2orf80 GJA4 TMEM98 AIMP2
Column: NIHMS1607577-supplement-2.xlsx-Supplementary_Table_5b_HIV__Del-Unnamed_279
Caption: Kampala. Of these, 118 comprised our discovery cohort and 89 comprised our extension cohort (**Supplementary Tables 1**)

Genes (5): GJA5 RESP18 PCDHGB6 MAFK POLDIP2
Column: NIHMS1607577-supplement-2.xlsx-Supplementary_Table_5b_HIV__Del-Unnamed_280
Caption: Kampala. Of these, 118 comprised our discovery cohort and 89 comprised our extension cohort (**Supplementary Tables 1**)

Genes (5): DYTN GJB5 PCDHGB2 AATF TFPI2
Column: NIHMS1607577-supplement-2.xlsx-Supplementary_Table_5b_HIV__Del-Unnamed_283
Caption: Kampala. Of these, 118 comprised our discovery cohort and 89 comprised our extension cohort (**Supplementary Tables 1**)

Genes (5): ASB18 ST7 GCLM OR4D1 PCDHGB1
Column: NIHMS1607577-supplement-2.xlsx-Supplementary_Table_5b_HIV__Del-Unnamed_284
Caption: Kampala. Of these, 118 comprised our discovery cohort and 89 comprised our extension cohort (**Supplementary Tables 1**)

Genes (5): PRR21 GPX7 PSMC3IP FKBP6 PCDHGA1
Column: NIHMS1607577-supplement-2.xlsx-Supplementary_Table_5b_HIV__Del-Unnamed_294
Caption: Kampala. Of these, 118 comprised our discovery cohort and 89 comprised our extension cohort (**Supplementary Tables 1**)

Genes (5): SOCS7 DNAH11 PRSS56 PCDHB14 GSTM2
Column: NIHMS1607577-supplement-2.xlsx-Supplementary_Table_5b_HIV__Del-Unnamed_297
Caption: Kampala. Of these, 118 comprised our discovery cohort and 89 comprised our extension cohort (**Supplementary Tables 1**)

Genes (5): SOST PCDHB13 GSTM3 AQP12B TRIM24
Column: NIHMS1607577-supplement-2.xlsx-Supplementary_Table_5b_HIV__Del-Unnamed_298
Caption: Kampala. Of these, 118 comprised our discovery cohort and 89 comprised our extension cohort (**Supplementary Tables 1**)

Genes (5): D2HGDH GUCA2A RAPGEFL1 PCDHB9 SKAP2
Column: NIHMS1607577-supplement-2.xlsx-Supplementary_Table_5b_HIV__Del-Unnamed_302
Caption: Kampala. Of these, 118 comprised our discovery cohort and 89 comprised our extension cohort (**Supplementary Tables 1**)

Genes (7): ACP1 ADCY8 ACAN PTPRR ANG CTSK MMP10
Column: NIHMS1607577-supplement-2.xlsx-Supplementary_Table_5c_HIV-_Amp-Unnamed_10
Caption: Kampala. Of these, 118 comprised our discovery cohort and 89 comprised our extension cohort (**Supplementary Tables 1**)

Genes (7): RAP1B ALDH1A3 APEX1 MMP12 CTSS ANXA13 ADCY3
Column: NIHMS1607577-supplement-2.xlsx-Supplementary_Table_5c_HIV-_Amp-Unnamed_11
Caption: Kampala. Of these, 118 comprised our discovery cohort and 89 comprised our extension cohort (**Supplementary Tables 1**)

Genes (7): ARHGAP5 MMP13 ANPEP ALK EXT1 TSPAN8 ECM1
Column: NIHMS1607577-supplement-2.xlsx-Supplementary_Table_5c_HIV-_Amp-Unnamed_12
Caption: Kampala. Of these, 118 comprised our discovery cohort and 89 comprised our extension cohort (**Supplementary Tables 1**)

Genes (7): ENSA YEATS4 APOB HAS2 BLM TRPC6 BCL2L2
Column: NIHMS1607577-supplement-2.xlsx-Supplementary_Table_5c_HIV-_Amp-Unnamed_13
Caption: Kampala. Of these, 118 comprised our discovery cohort and 89 comprised our extension cohort (**Supplementary Tables 1**)

Genes (7): FCGR1A KCNQ3 MMP20 CHD2 CEBPE LGR5 RHOB
Column: NIHMS1607577-supplement-2.xlsx-Supplementary_Table_5c_HIV-_Amp-Unnamed_14
Caption: Kampala. Of these, 118 comprised our discovery cohort and 89 comprised our extension cohort (**Supplementary Tables 1**)

Genes (7): FES ACTL6A YAP1 CFL2 CCT2 MYC CAD
Column: NIHMS1607577-supplement-2.xlsx-Supplementary_Table_5c_HIV-_Amp-Unnamed_15
Caption: Kampala. Of these, 118 comprised our discovery cohort and 89 comprised our extension cohort (**Supplementary Tables 1**)

Genes (8): CMA1 AHSG FMO5 CEP126 IDH2 CENPA FRS2 NDUFB9
Column: NIHMS1607577-supplement-2.xlsx-Supplementary_Table_5c_HIV-_Amp-Unnamed_16
Caption: Kampala. Of these, 118 comprised our discovery cohort and 89 comprised our extension cohort (**Supplementary Tables 1**)

Genes (7): DDX1 MMP27 LTB4R APOD CPSF6 IGF1R GJA5
Column: NIHMS1607577-supplement-2.xlsx-Supplementary_Table_5c_HIV-_Amp-Unnamed_17
Caption: Kampala. Of these, 118 comprised our discovery cohort and 89 comprised our extension cohort (**Supplementary Tables 1**)

Genes (8): BCHE DYNC2H1 CTSG TNFRSF11B GJA8 ISG20 DNMT3A KCNMB4
Column: NIHMS1607577-supplement-2.xlsx-Supplementary_Table_5c_HIV-_Amp-Unnamed_18
Caption: Kampala. Of these, 118 comprised our discovery cohort and 89 comprised our extension cohort (**Supplementary Tables 1**)

Genes (8): ENPP2 SLC35E3 HMGCS2 MAN2A2 DTNB DAD1 BCL6 DCUN1D5
Column: NIHMS1607577-supplement-2.xlsx-Supplementary_Table_5c_HIV-_Amp-Unnamed_19
Caption: Kampala. Of these, 118 comprised our discovery cohort and 89 comprised our extension cohort (**Supplementary Tables 1**)

Genes (8): POU5F1B E2F6 BDH1 CFAP300 HSD3B1 COCH NUP107 MEF2A
Column: NIHMS1607577-supplement-2.xlsx-Supplementary_Table_5c_HIV-_Amp-Unnamed_20
Caption: Kampala. Of these, 118 comprised our discovery cohort and 89 comprised our extension cohort (**Supplementary Tables 1**)

Genes (7): AP2M1 MFGE8 FKBP1B HSD3B2 FOXG1 RAB3IP TMEM123
Column: NIHMS1607577-supplement-2.xlsx-Supplementary_Table_5c_HIV-_Amp-Unnamed_21
Caption: Kampala. Of these, 118 comprised our discovery cohort and 89 comprised our extension cohort (**Supplementary Tables 1**)

Genes (8): GPR33 CLCN2 RAD21 BEST3 NTRK3 ANGPTL5 MCL1 FOSL2
Column: NIHMS1607577-supplement-2.xlsx-Supplementary_Table_5c_HIV-_Amp-Unnamed_22
Caption: Kampala. Of these, 118 comprised our discovery cohort and 89 comprised our extension cohort (**Supplementary Tables 1**)

Genes (6): ST3GAL1 NOTCH2 LRRC10 FURIN GZMH CPN2
Column: NIHMS1607577-supplement-2.xlsx-Supplementary_Table_5c_HIV-_Amp-Unnamed_23
Caption: Kampala. Of these, 118 comprised our discovery cohort and 89 comprised our extension cohort (**Supplementary Tables 1**)

Genes (6): GZMB SLA PCSK6 PDZK1 GCKR CRYGS
Column: NIHMS1607577-supplement-2.xlsx-Supplementary_Table_5c_HIV-_Amp-Unnamed_24
Caption: Kampala. Of these, 118 comprised our discovery cohort and 89 comprised our extension cohort (**Supplementary Tables 1**)

Genes (6): DGKG GTF3C2 PLIN1 FOXA1 PRKAB2 SNTB1
Column: NIHMS1607577-supplement-2.xlsx-Supplementary_Table_5c_HIV-_Amp-Unnamed_25
Caption: Kampala. Of these, 118 comprised our discovery cohort and 89 comprised our extension cohort (**Supplementary Tables 1**)

Genes (6): HNRNPC POLG SQLE HADHA DLG1 TBX15
Column: NIHMS1607577-supplement-2.xlsx-Supplementary_Table_5c_HIV-_Amp-Unnamed_26
Caption: Kampala. Of these, 118 comprised our discovery cohort and 89 comprised our extension cohort (**Supplementary Tables 1**)

Genes (6): DVL3 RLBP1 TAF2 HADHB H2AC18 MMP14
Column: NIHMS1607577-supplement-2.xlsx-Supplementary_Table_5c_HIV-_Amp-Unnamed_27
Caption: Kampala. Of these, 118 comprised our discovery cohort and 89 comprised our extension cohort (**Supplementary Tables 1**)

Genes (6): TG H2AC20 HPCAL1 SNRPA1 ECT2 MYH6
Column: NIHMS1607577-supplement-2.xlsx-Supplementary_Table_5c_HIV-_Amp-Unnamed_28
Caption: Kampala. Of these, 118 comprised our discovery cohort and 89 comprised our extension cohort (**Supplementary Tables 1**)

Genes (6): TRPS1 EHHADH NR2F2 MYH7 H2BC21 ID2
Column: NIHMS1607577-supplement-2.xlsx-Supplementary_Table_5c_HIV-_Amp-Unnamed_29
Caption: Kampala. Of these, 118 comprised our discovery cohort and 89 comprised our extension cohort (**Supplementary Tables 1**)

Genes (6): H4C14 COL14A1 KCNF1 EIF4A2 NEDD8 ST8SIA2
Column: NIHMS1607577-supplement-2.xlsx-Supplementary_Table_5c_HIV-_Amp-Unnamed_30
Caption: Kampala. Of these, 118 comprised our discovery cohort and 89 comprised our extension cohort (**Supplementary Tables 1**)

Genes (6): PEX11A EIF4G1 ANXA9 KCNK3 NFATC4 EIF3H
Column: NIHMS1607577-supplement-2.xlsx-Supplementary_Table_5c_HIV-_Amp-Unnamed_31
Caption: Kampala. Of these, 118 comprised our discovery cohort and 89 comprised our extension cohort (**Supplementary Tables 1**)

Genes (6): ITGA10 IQGAP1 NFKBIA EPHB3 CCN4 KCNS3
Column: NIHMS1607577-supplement-2.xlsx-Supplementary_Table_5c_HIV-_Amp-Unnamed_32
Caption: Kampala. Of these, 118 comprised our discovery cohort and 89 comprised our extension cohort (**Supplementary Tables 1**)

Genes (6): NOVA1 MTSS1 ETV5 KHK PEX11B PRC1
Column: NIHMS1607577-supplement-2.xlsx-Supplementary_Table_5c_HIV-_Amp-Unnamed_33
Caption: Kampala. Of these, 118 comprised our discovery cohort and 89 comprised our extension cohort (**Supplementary Tables 1**)

Genes (6): MECOM PNP SV2B PRPF3 KIF3C WASHC5
Column: NIHMS1607577-supplement-2.xlsx-Supplementary_Table_5c_HIV-_Amp-Unnamed_34
Caption: Kampala. Of these, 118 comprised our discovery cohort and 89 comprised our extension cohort (**Supplementary Tables 1**)

Genes (6): SEC22B NRL AP3S2 MATN3 FGF12 HHLA1
Column: NIHMS1607577-supplement-2.xlsx-Supplementary_Table_5c_HIV-_Amp-Unnamed_35
Caption: Kampala. Of these, 118 comprised our discovery cohort and 89 comprised our extension cohort (**Supplementary Tables 1**)

Genes (6): OXA1L MPV17 GHSR SEMA4B TRIB1 CHD1L
Column: NIHMS1607577-supplement-2.xlsx-Supplementary_Table_5c_HIV-_Amp-Unnamed_36
Caption: Kampala. Of these, 118 comprised our discovery cohort and 89 comprised our extension cohort (**Supplementary Tables 1**)

Genes (6): MYCN PDE4DIP CIB1 NDRG1 PAX9 GP5
Column: NIHMS1607577-supplement-2.xlsx-Supplementary_Table_5c_HIV-_Amp-Unnamed_37
Caption: Kampala. Of these, 118 comprised our discovery cohort and 89 comprised our extension cohort (**Supplementary Tables 1**)

Genes (6): HRG COLEC10 PCK2 SETDB1 ODC1 ABHD2
Column: NIHMS1607577-supplement-2.xlsx-Supplementary_Table_5c_HIV-_Amp-Unnamed_38
Caption: Kampala. Of these, 118 comprised our discovery cohort and 89 comprised our extension cohort (**Supplementary Tables 1**)

Genes (6): PRKD1 CHSY1 HES1 POMC KHDRBS3 SV2A
Column: NIHMS1607577-supplement-2.xlsx-Supplementary_Table_5c_HIV-_Amp-Unnamed_39
Caption: Kampala. Of these, 118 comprised our discovery cohort and 89 comprised our extension cohort (**Supplementary Tables 1**)

Genes (6): PPM1G PSMA6 IL1RAP RNF139 SYNM RBM8A
Column: NIHMS1607577-supplement-2.xlsx-Supplementary_Table_5c_HIV-_Amp-Unnamed_40
Caption: Kampala. Of these, 118 comprised our discovery cohort and 89 comprised our extension cohort (**Supplementary Tables 1**)

Genes (5): KNG1 SF3B4 ZHX1 PPP1CB PSMB5
Column: NIHMS1607577-supplement-2.xlsx-Supplementary_Table_5c_HIV-_Amp-Unnamed_41
Caption: Kampala. Of these, 118 comprised our discovery cohort and 89 comprised our extension cohort (**Supplementary Tables 1**)

Genes (6): RPS7 VPS33B WARS2 LPP ZHX2 PSME1
Column: NIHMS1607577-supplement-2.xlsx-Supplementary_Table_5c_HIV-_Amp-Unnamed_42
Caption: Kampala. Of these, 118 comprised our discovery cohort and 89 comprised our extension cohort (**Supplementary Tables 1**)

Genes (6): MRPL46 MELTF PSME2 EFR3A PIAS3 RRM2
Column: NIHMS1607577-supplement-2.xlsx-Supplementary_Table_5c_HIV-_Amp-Unnamed_43
Caption: Kampala. Of these, 118 comprised our discovery cohort and 89 comprised our extension cohort (**Supplementary Tables 1**)

Genes (5): SDC1 MUC4 POLR3C RABGGTA DNAAF11
Column: NIHMS1607577-supplement-2.xlsx-Supplementary_Table_5c_HIV-_Amp-Unnamed_44
Caption: Kampala. Of these, 118 comprised our discovery cohort and 89 comprised our extension cohort (**Supplementary Tables 1**)

Genes (6): NDUFB5 SLCO3A1 MTBP SOX11 TXNIP RNASE1
Column: NIHMS1607577-supplement-2.xlsx-Supplementary_Table_5c_HIV-_Amp-Unnamed_45
Caption: Kampala. Of these, 118 comprised our discovery cohort and 89 comprised our extension cohort (**Supplementary Tables 1**)

Genes (6): ADAM17 MRPL13 MTMR11 OPA1 RNASE2 NGRN
Column: NIHMS1607577-supplement-2.xlsx-Supplementary_Table_5c_HIV-_Amp-Unnamed_46
Caption: Kampala. Of these, 118 comprised our discovery cohort and 89 comprised our extension cohort (**Supplementary Tables 1**)

Genes (6): RHCG TPO MLLT11 CLDN11 RNASE3 ATAD2
Column: NIHMS1607577-supplement-2.xlsx-Supplementary_Table_5c_HIV-_Amp-Unnamed_47
Caption: Kampala. Of these, 118 comprised our discovery cohort and 89 comprised our extension cohort (**Supplementary Tables 1**)

Genes (5): DET1 PAK2 EIPR1 ADAM30 RNASE4
Column: NIHMS1607577-supplement-2.xlsx-Supplementary_Table_5c_HIV-_Amp-Unnamed_48
Caption: Kampala. Of these, 118 comprised our discovery cohort and 89 comprised our extension cohort (**Supplementary Tables 1**)

Genes (6): PCYT1A CD160 RNASE6 LINS1 ASAP1 UCN
Column: NIHMS1607577-supplement-2.xlsx-Supplementary_Table_5c_HIV-_Amp-Unnamed_49
Caption: Kampala. Of these, 118 comprised our discovery cohort and 89 comprised our extension cohort (**Supplementary Tables 1**)

Genes (6): VSNL1 SALL2 VPS45 FAM135B FANCI SERPINI1
Column: NIHMS1607577-supplement-2.xlsx-Supplementary_Table_5c_HIV-_Amp-Unnamed_50
Caption: Kampala. Of these, 118 comprised our discovery cohort and 89 comprised our extension cohort (**Supplementary Tables 1**)

Genes (6): MCTP2 SRP54 PHF20L1 SLC30A3 RPRD2 SERPINI2
Column: NIHMS1607577-supplement-2.xlsx-Supplementary_Table_5c_HIV-_Amp-Unnamed_51
Caption: Kampala. Of these, 118 comprised our discovery cohort and 89 comprised our extension cohort (**Supplementary Tables 1**)

Genes (6): SELENOS CA14 PXDN PIK3CA TEP1 KCNK9
Column: NIHMS1607577-supplement-2.xlsx-Supplementary_Table_5c_HIV-_Amp-Unnamed_52
Caption: Kampala. Of these, 118 comprised our discovery cohort and 89 comprised our extension cohort (**Supplementary Tables 1**)

Genes (6): KLF11 PLD1 CYRIB NBPF14 MESP1 TGM1
Column: NIHMS1607577-supplement-2.xlsx-Supplementary_Table_5c_HIV-_Amp-Unnamed_53
Caption: Kampala. Of these, 118 comprised our discovery cohort and 89 comprised our extension cohort (**Supplementary Tables 1**)

Genes (6): UNC45A TYW2 PHGDH NCOA1 NKX2-1 POLR2H
Column: NIHMS1607577-supplement-2.xlsx-Supplementary_Table_5c_HIV-_Amp-Unnamed_54
Caption: Kampala. Of these, 118 comprised our discovery cohort and 89 comprised our extension cohort (**Supplementary Tables 1**)

Genes (6): ASAP2 RGMA PPP1R2 NTAQ1 RNF115 PABPN1
Column: NIHMS1607577-supplement-2.xlsx-Supplementary_Table_5c_HIV-_Amp-Unnamed_55
Caption: Kampala. Of these, 118 comprised our discovery cohort and 89 comprised our extension cohort (**Supplementary Tables 1**)

Genes (6): SLC5A6 WDR93 CERS2 GSDMC AP1G2 PRKCI
Column: NIHMS1607577-supplement-2.xlsx-Supplementary_Table_5c_HIV-_Amp-Unnamed_56
Caption: Kampala. Of these, 118 comprised our discovery cohort and 89 comprised our extension cohort (**Supplementary Tables 1**)

Genes (6): AEN BOLA1 SLC7A7 MASP1 EIF2B4 ZFAT
Column: NIHMS1607577-supplement-2.xlsx-Supplementary_Table_5c_HIV-_Amp-Unnamed_57
Caption: Kampala. Of these, 118 comprised our discovery cohort and 89 comprised our extension cohort (**Supplementary Tables 1**)

Genes (6): CRTC3 APH1A PSMD2 CPNE6 DEPTOR TAF1B
Column: NIHMS1607577-supplement-2.xlsx-Supplementary_Table_5c_HIV-_Amp-Unnamed_58
Caption: Kampala. Of these, 118 comprised our discovery cohort and 89 comprised our extension cohort (**Supplementary Tables 1**)

Genes (6): DSCC1 AKAP6 TTC23 PLEKHO1 ITGB1BP1 RFC4
Column: NIHMS1607577-supplement-2.xlsx-Supplementary_Table_5c_HIV-_Amp-Unnamed_59
Caption: Kampala. Of these, 118 comprised our discovery cohort and 89 comprised our extension cohort (**Supplementary Tables 1**)

Genes (5): DERL1 OTOF MRPS11 HAO2 PRORP
Column: NIHMS1607577-supplement-2.xlsx-Supplementary_Table_5c_HIV-_Amp-Unnamed_60
Caption: Kampala. Of these, 118 comprised our discovery cohort and 89 comprised our extension cohort (**Supplementary Tables 1**)

Genes (6): TOX4 TRAPPC9 RPL35A ACP6 ROCK2 LRRK1
Column: NIHMS1607577-supplement-2.xlsx-Supplementary_Table_5c_HIV-_Amp-Unnamed_61
Caption: Kampala. Of these, 118 comprised our discovery cohort and 89 comprised our extension cohort (**Supplementary Tables 1**)

Genes (6): GPHRB TATDN1 TM2D3 REC8 TP53I3 TRA2B
Column: NIHMS1607577-supplement-2.xlsx-Supplementary_Table_5c_HIV-_Amp-Unnamed_62
Caption: Kampala. Of these, 118 comprised our discovery cohort and 89 comprised our extension cohort (**Supplementary Tables 1**)

Genes (6): PARP2 SI UTP23 MRPL33 MRPS21 TICRR
Column: NIHMS1607577-supplement-2.xlsx-Supplementary_Table_5c_HIV-_Amp-Unnamed_63
Caption: Kampala. Of these, 118 comprised our discovery cohort and 89 comprised our extension cohort (**Supplementary Tables 1**)

Genes (6): DHRS2 BABAM2 ST6GAL1 RCCD1 ADAMTSL4 C8orf76
Column: NIHMS1607577-supplement-2.xlsx-Supplementary_Table_5c_HIV-_Amp-Unnamed_64
Caption: Kampala. Of these, 118 comprised our discovery cohort and 89 comprised our extension cohort (**Supplementary Tables 1**)

Genes (6): SACK1A SKIL EFS ARRDC4 C1orf56 GREB1
Column: NIHMS1607577-supplement-2.xlsx-Supplementary_Table_5c_HIV-_Amp-Unnamed_65
Caption: Kampala. Of these, 118 comprised our discovery cohort and 89 comprised our extension cohort (**Supplementary Tables 1**)

Genes (5): IRF9 MED30 LAPTM4A GOLPH3L SLC2A2
Column: NIHMS1607577-supplement-2.xlsx-Supplementary_Table_5c_HIV-_Amp-Unnamed_66
Caption: Kampala. Of these, 118 comprised our discovery cohort and 89 comprised our extension cohort (**Supplementary Tables 1**)

Genes (6): PRMT5 SOX2 MINDY1 TARS3 TBC1D31 RNF144A
Column: NIHMS1607577-supplement-2.xlsx-Supplementary_Table_5c_HIV-_Amp-Unnamed_67
Caption: Kampala. Of these, 118 comprised our discovery cohort and 89 comprised our extension cohort (**Supplementary Tables 1**)

Genes (5): SNX17 LRRC28 TM9SF1 SST CDC42SE1
Column: NIHMS1607577-supplement-2.xlsx-Supplementary_Table_5c_HIV-_Amp-Unnamed_68
Caption: Kampala. Of these, 118 comprised our discovery cohort and 89 comprised our extension cohort (**Supplementary Tables 1**)

Genes (5): SUPT7L EDDM3A OTUD7B MAL2 ASB7
Column: NIHMS1607577-supplement-2.xlsx-Supplementary_Table_5c_HIV-_Amp-Unnamed_69
Caption: Kampala. Of these, 118 comprised our discovery cohort and 89 comprised our extension cohort (**Supplementary Tables 1**)

Genes (5): DHRS4 LYSMD4 FBXO32 TFRC PREB
Column: NIHMS1607577-supplement-2.xlsx-Supplementary_Table_5c_HIV-_Amp-Unnamed_70
Caption: Kampala. Of these, 118 comprised our discovery cohort and 89 comprised our extension cohort (**Supplementary Tables 1**)

Genes (6): PGPEP1L ZNF572 PRUNE1 PDIA6 THPO RIPK3
Column: NIHMS1607577-supplement-2.xlsx-Supplementary_Table_5c_HIV-_Amp-Unnamed_71
Caption: Kampala. Of these, 118 comprised our discovery cohort and 89 comprised our extension cohort (**Supplementary Tables 1**)

Genes (5): TARS2 CGREF1 FXR1 TMEM65 BAZ1A
Column: NIHMS1607577-supplement-2.xlsx-Supplementary_Table_5c_HIV-_Amp-Unnamed_73
Caption: Kampala. Of these, 118 comprised our discovery cohort and 89 comprised our extension cohort (**Supplementary Tables 1**)

Genes (5): RAB10 HAPLN3 ANP32E TP63 SUPT16H
Column: NIHMS1607577-supplement-2.xlsx-Supplementary_Table_5c_HIV-_Amp-Unnamed_74
Caption: Kampala. Of these, 118 comprised our discovery cohort and 89 comprised our extension cohort (**Supplementary Tables 1**)

Genes (6): ACIN1 MESP2 CHRD LRATD2 YWHAQ REG4
Column: NIHMS1607577-supplement-2.xlsx-Supplementary_Table_5c_HIV-_Amp-Unnamed_75
Caption: Kampala. Of these, 118 comprised our discovery cohort and 89 comprised our extension cohort (**Supplementary Tables 1**)

Genes (7): EMILIN1 FAM91A1 HORMAD1 SCFD1 TNFSF10 B3GALNT1 SPATS1
Column: NIHMS1607577-supplement-2.xlsx-Supplementary_Table_5c_HIV-_Amp-Unnamed_76
Caption: Kampala. Of these, 118 comprised our discovery cohort and 89 comprised our extension cohort (**Supplementary Tables 1**)

Genes (6): EIF2B5 TNFSF10 GPN1 KHNYN SLC30A8 POLR3GL
Column: NIHMS1607577-supplement-2.xlsx-Supplementary_Table_5c_HIV-_Amp-Unnamed_77
Caption: Kampala. Of these, 118 comprised our discovery cohort and 89 comprised our extension cohort (**Supplementary Tables 1**)

Genes (7): COL22A1 USP13 SLC7A8 EIF2B5 ADAMTS17 ZNF697 MAPRE3
Column: NIHMS1607577-supplement-2.xlsx-Supplementary_Table_5c_HIV-_Amp-Unnamed_78
Caption: Kampala. Of these, 118 comprised our discovery cohort and 89 comprised our extension cohort (**Supplementary Tables 1**)

Genes (5): HECTD1 CLDN1 USP13 SLC4A1AP NSMCE2
Column: NIHMS1607577-supplement-2.xlsx-Supplementary_Table_5c_HIV-_Amp-Unnamed_79
Caption: Kampala. Of these, 118 comprised our discovery cohort and 89 comprised our extension cohort (**Supplementary Tables 1**)

Genes (6): CLDN1 MAP3K13 GABPB2 EFR3B CERS3 HEATR5A
Column: NIHMS1607577-supplement-2.xlsx-Supplementary_Table_5c_HIV-_Amp-Unnamed_80
Caption: Kampala. Of these, 118 comprised our discovery cohort and 89 comprised our extension cohort (**Supplementary Tables 1**)

Genes (6): MYT1L MAP3K13 ADIPOQ H3C14 KLHL38 NGDN
Column: NIHMS1607577-supplement-2.xlsx-Supplementary_Table_5c_HIV-_Amp-Unnamed_81
Caption: Kampala. Of these, 118 comprised our discovery cohort and 89 comprised our extension cohort (**Supplementary Tables 1**)

Genes (6): RUBCN WDR43 ADIPOQ LRP10 SAMD12 LIX1L
Column: NIHMS1607577-supplement-2.xlsx-Supplementary_Table_5c_HIV-_Amp-Unnamed_82
Caption: Kampala. Of these, 118 comprised our discovery cohort and 89 comprised our extension cohort (**Supplementary Tables 1**)

Genes (5): ECE2 PUM2 TINF2 ABCC5 CIART
Column: NIHMS1607577-supplement-2.xlsx-Supplementary_Table_5c_HIV-_Amp-Unnamed_84
Caption: Kampala. Of these, 118 comprised our discovery cohort and 89 comprised our extension cohort (**Supplementary Tables 1**)

Genes (6): TNK2 NTSR2 HJV ZNF774 OR10G3 ABCC5
Column: NIHMS1607577-supplement-2.xlsx-Supplementary_Table_5c_HIV-_Amp-Unnamed_85
Caption: Kampala. Of these, 118 comprised our discovery cohort and 89 comprised our extension cohort (**Supplementary Tables 1**)

Genes (6): ANKRD35 ALG3 AARD TNK2 IFT172 OR10G2
Column: NIHMS1607577-supplement-2.xlsx-Supplementary_Table_5c_HIV-_Amp-Unnamed_86
Caption: Kampala. Of these, 118 comprised our discovery cohort and 89 comprised our extension cohort (**Supplementary Tables 1**)

Genes (6): ALG3 SH3YL1 BNIPL KIF7 KCNMB2 OR4E2
Column: NIHMS1607577-supplement-2.xlsx-Supplementary_Table_5c_HIV-_Amp-Unnamed_87
Caption: Kampala. Of these, 118 comprised our discovery cohort and 89 comprised our extension cohort (**Supplementary Tables 1**)

Genes (5): IGF2BP2 KCNMB2 CIDEB PPIAL4A ZNF710
Column: NIHMS1607577-supplement-2.xlsx-Supplementary_Table_5c_HIV-_Amp-Unnamed_88
Caption: Kampala. Of these, 118 comprised our discovery cohort and 89 comprised our extension cohort (**Supplementary Tables 1**)

Genes (5): CLDN16 HDDC3 TRIB2 IGF2BP2 CHMP4A
Column: NIHMS1607577-supplement-2.xlsx-Supplementary_Table_5c_HIV-_Amp-Unnamed_89
Caption: Kampala. Of these, 118 comprised our discovery cohort and 89 comprised our extension cohort (**Supplementary Tables 1**)

Genes (5): NBPF11 CLDN16 PDCD10 GRHL1 STXBP6
Column: NIHMS1607577-supplement-2.xlsx-Supplementary_Table_5c_HIV-_Amp-Unnamed_90
Caption: Kampala. Of these, 118 comprised our discovery cohort and 89 comprised our extension cohort (**Supplementary Tables 1**)

Genes (6): NUDT17 SLITRK3 FER1L6 PDCD10 STRN3 NRBP1
Column: NIHMS1607577-supplement-2.xlsx-Supplementary_Table_5c_HIV-_Amp-Unnamed_91
Caption: Kampala. Of these, 118 comprised our discovery cohort and 89 comprised our extension cohort (**Supplementary Tables 1**)

Genes (6): GDPGP1 SLC39A2 SLITRK3 NBPF15 ITSN2 NLGN1
Column: NIHMS1607577-supplement-2.xlsx-Supplementary_Table_5c_HIV-_Amp-Unnamed_92
Caption: Kampala. Of these, 118 comprised our discovery cohort and 89 comprised our extension cohort (**Supplementary Tables 1**)

Genes (6): TRAPPC12 NCBP2 OR4F6 EMC9 NLGN1 ANKRD34A
Column: NIHMS1607577-supplement-2.xlsx-Supplementary_Table_5c_HIV-_Amp-Unnamed_93
Caption: Kampala. Of these, 118 comprised our discovery cohort and 89 comprised our extension cohort (**Supplementary Tables 1**)

Genes (7): OC90 DNAJC27 TNIK OR4F15 ZNF219 H2AC21 NCBP2
Column: NIHMS1607577-supplement-2.xlsx-Supplementary_Table_5c_HIV-_Amp-Unnamed_94
Caption: Kampala. Of these, 118 comprised our discovery cohort and 89 comprised our extension cohort (**Supplementary Tables 1**)

Genes (6): FAM174B ATRAID TNIK GMPR2 H3C15 MCF2L2
Column: NIHMS1607577-supplement-2.xlsx-Supplementary_Table_5c_HIV-_Amp-Unnamed_95
Caption: Kampala. Of these, 118 comprised our discovery cohort and 89 comprised our extension cohort (**Supplementary Tables 1**)

Genes (5): UBXN7 ACAP2 CPSF3 TTLL13 PPP2R3C
Column: NIHMS1607577-supplement-2.xlsx-Supplementary_Table_5c_HIV-_Amp-Unnamed_99
Caption: Kampala. Of these, 118 comprised our discovery cohort and 89 comprised our extension cohort (**Supplementary Tables 1**)

Genes (5): TRMT61B KCNMB3 H2BC18 G2E3 GOLIM4
Column: NIHMS1607577-supplement-2.xlsx-Supplementary_Table_5c_HIV-_Amp-Unnamed_104
Caption: Kampala. Of these, 118 comprised our discovery cohort and 89 comprised our extension cohort (**Supplementary Tables 1**)

Genes (5): GOLIM4 H4C15 OSGEP ASXL2 ZNF639
Column: NIHMS1607577-supplement-2.xlsx-Supplementary_Table_5c_HIV-_Amp-Unnamed_105
Caption: Kampala. Of these, 118 comprised our discovery cohort and 89 comprised our extension cohort (**Supplementary Tables 1**)

Genes (5): PPIAL4G EAPP ZNF639 ALLC DNAJB11
Column: NIHMS1607577-supplement-2.xlsx-Supplementary_Table_5c_HIV-_Amp-Unnamed_107
Caption: Kampala. Of these, 118 comprised our discovery cohort and 89 comprised our extension cohort (**Supplementary Tables 1**)

Genes (5): METTL3 DPYSL5 PPIAL4D DCUN1D1 PEX5L
Column: NIHMS1607577-supplement-2.xlsx-Supplementary_Table_5c_HIV-_Amp-Unnamed_108
Caption: Kampala. Of these, 118 comprised our discovery cohort and 89 comprised our extension cohort (**Supplementary Tables 1**)

Genes (6): WDR35 TBCCD1 SRGAP2B ARPIN-AP3S2 RPGRIP1 KLHL24
Column: NIHMS1607577-supplement-2.xlsx-Supplementary_Table_5c_HIV-_Amp-Unnamed_111
Caption: Kampala. Of these, 118 comprised our discovery cohort and 89 comprised our extension cohort (**Supplementary Tables 1**)

Paper: PMC7498180 (part 4 of 10)
